Gene lists read by software from the paper's tables and supplementary files (Rummagene). Names were converted to human gene symbols, whatever the organism studied; row order is not kept.

Genes (15): IL1RN, CCL5, IL5, IL15, VEGFA, IL2, IL4, CCL2, CXCL10, IL9, IL10, IL17A, IL13, IL6, IL7
Column: v1.xml-Table_1-Cytokine

Genes (26): CCL4, IL7, IL6, IL1B, CCL2, CCL3, IL2, IL17A, CXCL10, VEGFA, CCL5, CSF3, IL15, CSF2, FGF2, IL4, PDGFB, IL9, IL10, IL13, IL5, CCL11, IFNG, IL1RN, CXCL8, TNF
Column: v1.xml-Table_1-Gene_Name

Genes (10): CXCL10, IL13, CCL2, IL9, CCL5, IL1RN, IL7, IL5, IL6, IL10
Column: v1.xml-Table_2-Cytokine

Genes (7): HIRA, EGFR, IFI6, CIITA, NOD1, KSR2, MRAS
Column: v1.xml-Table_3-Molecule_Time; v1.xml-Table_4-Molecule

Paper: PMC3346262
